Gene lists read by software from the paper's tables and supplementary files (Rummagene). Names were converted to human gene symbols, whatever the organism studied; row order is not kept.

Genes (50): AR, BCL2, ALOX5, ACHE, ADRA2B, ATP5F1B, ADRA1B, ADRB1, C5AR1, CD5L, AKT1, CDK4, BARD1, CALM1, CHRM4, CASP3, ADRA2C, BTK, CHRM3, BAP1, ADRA1A, CAV1, APOB, CHRM2, AKR1B1, ALDH2, ADH1C, AKR1C3, CHRM1, CDKN1A, CASP9, ADRB2, B4GALT4, CAT, CHEK1, CALM3, ALDH1B1, CDK2, CHRM5, CA2, ATMIN, ADRA1D, BAX, CCNA2, CHKB, BACE1, CCND1, ADRA2A, AHR, CDC25A
Column: datasheet1.docx-1-Gene_symbol
Caption: Click here for additional data file

Genes (49): FCER2, GADD45A, HTR2A, GJA1, GABRA2, DPP4, CYP2E1, GSK3B, ESR2, HSD3B1, DIO1, HSD3B2, HERC5, F2, ESR1, F7, GAA, CYP21A2, HSD11B2, CYP3A43, HAS2, DRD1, COL7A1, CPT1A, GH1, DPEP1, EIF6, FASLG, GABBR1, GSTP1, FOSL2, EPHX1, F10, CHRNA2, HMGCR, ECE1, GFAP, CTNNA1, F11R, COMT, EP300, CYP1A1, FOS, FASN, CTNNB1, CTRB1, CYP17A1, GHR, CYP3A4
Column: datasheet1.docx-1-Gene_symbol_1
Caption: Click here for additional data file

Genes (49): LDLR, PIK3CG, MAPK1, PDE3A, MTTP, MT2A, ITGB2, NQO2, KCNMA1, IGF1, NCOA1, MAPK14, IL10, MT-ND6, NOS3, MYC, MGAM, LARS1, PGR, P4HB, LTA4H, MAOA, LYZ, MPO, KDR, MKI67, IGF2, MAPK3, MAOB, IL4, NCOA2, CXCL8, OPRM1, NR1I2, IL1B, JUN, JUP, OPRD1, NFE2L2, IL6, ICAM1, MGST1, MYB, NOS2, NR3C1, INS, KCNH2, JAK2, IGF1R
Column: datasheet1.docx-1-Gene_symbol_2
Caption: Click here for additional data file

Genes (50): PRKCZ, SLC6A2, PRKCA, RB1, RAC1, PKIA, SLC2A1, STAT3, PRKCB, PTGS2, POR, PRSS1, TRPM2, PPARD, VCAM1, TYR, VEGFA, PRKACA, TFF1, RAD51, SELE, TBXA2R, RAD51B, SIRT1, TOP2B, PTGS1, SLC6A20, STAT1, PTPN1, SOD1, PRKCG, PPARGC1B, PPARG, RHOA, RBM45, TP53, PRSS3, SOD2, RAF1, RXRA, PLAU, SELP, RELA, TGFB1I1, SLC6A3, SULT1A1, SLC6A4, TNF, PIM1, SCN5A
Column: datasheet1.docx-1-Gene_symbol_3
Caption: Click here for additional data file

Paper: PMC7725906
